Source: Rummagene, which extracts columns of genes from supplementary tables. Genes are given as human symbols even where the study used another organism, and not in the table's order.

Genes (32): BABAM2 C2orf69 CAMTA1 CHN2 CHODL CPNE4 CREBL2 DPYD EEPD1 EYA2 FAF1 FIGNL1 FRMD4B GRID2 HECW1 HIVEP1 LDLRAD3 MANEA MYO3A NFIB NLRP11 PDS5A PLCB1 PRDM11 RPL39L SCHIP1 SH3GL2 SPTLC1 ST8SIA5 TACC2 TSPEAR VIT
Column: 41397_2017_6_MOESM1_ESM.docx-1-Gene_Symbol
Caption: each of the core analyses performed in this study are described in Supplemental Table **1**  Supplemental Tables

Genes (35): ALDH1A3 ANKRD29 ARHGEF4 BTBD7 CAPZA3 CD38 CFAP95 CORO6 CPNE8 CPS1 DGCR8 GAL GOLGA6A GSTM1 H2AC19 IGLL1 KCNIP4 LCN2 MAEL MMP7 MOXD1 MTF2 NTS PHF10 QDPR RNH1 SELL SLC7A2 TFAP2A TM4SF1 TNFRSF11A TOB1 TRIM65 TXN ZNF580
Column: 41397_2017_6_MOESM1_ESM.docx-3-Gene_Symbol
Caption: each of the core analyses performed in this study are described in Supplemental Table **1**  Supplemental Tables

Genes (13): ANGPT2 CD38 DNAJB8 ERI1 GSTM2 H2AC19 HRH3 IGLL1 MACROD2 MTF2 NPEPPS SELL TNFRSF11A
Column: 41397_2017_6_MOESM1_ESM.docx-4-Gene_Reg
Caption: each of the core analyses performed in this study are described in Supplemental Table **1**  Supplemental Tables

Genes (39): ACYP1 ALPK2 ANGEL2 ATP6V1E2 CABLES1 CEBPB CHCHD4 COA5 CSTF3 CXCL8 DDIT4 DIMT1 EXOSC2 FAM216A GOT1 HENMT1 IDH1 IL12A LEAP2 LRP8 LYSMD4 MAPK1 NQO1 OXLD1 PFKFB3 PSAT1 RBM17 SERF1B SHLD1 SLC12A6 SLC16A9 SLC29A2 SLC2A3 STAT4 STC2 UNC50 USP48 WDR33 ZFP90
Column: 41397_2017_6_MOESM1_ESM.docx-5-Gene_Symbol
Caption: each of the core analyses performed in this study are described in Supplemental Table **1**  Supplemental Tables

Genes (8): ACTN1 AXIN2 CACNB4 CYCS PIK3CA PRKCD SHC2 SOCS1
Column: 41397_2017_6_MOESM1_ESM.docx-6-Gene_Symbol
Caption: each of the core analyses performed in this study are described in Supplemental Table **1**  Supplemental Tables

Paper: PMC6150906
